Gene lists read by software from the paper's tables and supplementary files (Rummagene). Names were converted to human gene symbols, whatever the organism studied; row order is not kept.

Genes (12): APAF1, ATM, BAD, BAX, BCL2, BRCA1, CASP8, CDC25A, CDK2, CDK4, E2F1, EPDR1
Column: HED-42-2348.nxml--AKT1
Caption: performed a real‐time PCR array containing 84 genes that are involved in carcinogenesis (Table **1**)  Expression of multiple cancer target genes, including growth factors and receptors investigated by the Cancer PathwayFinder RT 2 Profiler PCR ArrayMETMMP1 (collagenase 1)MMP2 (gelatinase A)MMP9 (gelatinase B)MTA1MTA2MTSS1MYCNFKB1 (NFκB)NFKBIA (IκBα)NME1NME4PDGFAPDGFBPIK3R1 (PI3K p85α)PLAUPLAURPNNRAF1RB1S100A4

Genes (15): MET, MTA1, MTA2, MTSS1, MYC, NME1, NME4, PDGFA, PDGFB, PLAU, PLAUR, PNN, RAF1, RB1, S100A4
Column: HED-42-2348.nxml--MDM2

Paper: PMC7496842
